Paper: PMC8821531
Source: Rummagene, which extracts columns of genes from supplementary tables. Genes are given as human symbols even where the study used another organism, and not in the table's order.

Column: 10875_2021_Article_1178.nxml--HGNC_symbol
Caption: After performing WES, **1**  Causative genes of studied subjectsRAG1DCLRE1CJAK3ATMDNMT3BZBTB24
Genes (6): RAG1, ZBTB24, DNMT3B, JAK3, DCLRE1C, ATM
